Paper: PMC11043037
Source: Rummagene, which extracts columns of genes from supplementary tables. Genes are given as human symbols even where the study used another organism, and not in the table's order.

Column: 18_2024_5239_MOESM6_ESM.xlsx-genes_in_heatmap-ENSG00000198804
Genes (1950): MYL6, IGSF3, IFITM1, THBS1, OSBPL8, SEPHS1, PACS2, KMT2B, GLG1, MORF4L2, AGFG1, ZSCAN10, ILRUN, ARID2, PLBD2, RRBP1, RPL12, SKI, LAMB2, HSP90B1, IDH1, IGFBP2, GPC4, RAF1, ANXA5, LAMP1, ZNF292, NCBP3, TCF3, EIF5, MARCKS, PSMD2, IST1, RAC1, RPL27, PRDX1, NDC1, TGIF1, ZNF644, TEAD1, DHCR7, BCOR, CCT6A, LINGO1, STRAP, BLTP2, ST6GAL1, IPO9, RPLP2, RPS27, SMC1A, ACADVL, SPAG5, TECR, SALL4, DDX5, ADNP, FRAS1, ANKRD11, HMGB2, FASN, MTOR, RPS11, PRPF38B, DDOST, PSEN1, BMPR1A, CPNE1, RACK1, DSTN, SLC29A1, CCND2, YWHAB, GLO1, MCL1, SSR1, SEC11A, SPECC1, NARS1, H1-0, ZDHHC20, CS, THRAP3, ERGIC1, RPL13A, TNFRSF21, PBX2, AMD1, PLPP3, GAA, EIF3M, PLEKHA5, OS9, MCM4, SMARCC2, AP2M1, AGRN, ABCC1, SYNCRIP, TBL1X, EWSR1, OTUD4, HNRNPC, VRTN, SLC7A11, WDFY1, CCNL1, LSR, ZBTB44, AGPAT5, SCD, TKT, LMNB2, IGSF1, RBM6, EPB41, PRCP, FGF2, LAMA5, INTS3, ZNF532, SEC16A, IRX2, SFRP2, TMED2, PTBP3, USP22, ACTR2, CKAP5, TMEM245, MGA, RCOR2, DENND5A, BRWD3, CACNA2D1, RPS16, PTPRU, PPP4R1, MED13, RRAS2, SEMA6A, C11orf58, CYFIP1, SELENOI, TERF1, CTNNB1, ATXN10, ATP5F1B, ARHGEF2, PDCD11, VANGL2, PTPN13, YARS1, RAD21, HLA-A, SCAF11, TBC1D16, SNRPA, SMARCC1, CLU, PTCH1, CALD1, COL26A1, IARS1, SOX11, C5orf15, RPS21, SRRM2, PNN, LMAN1, NONO, SLC3A2, WDFY3, GPRC5B, CASK, PRDX2, YWHAE, UGGT1, FAT1, CXCL12, CLDN6, MIDN, QSOX1, ASCC3, F11R, RPS4X, HACD3, ADCY2, TMEM9, TMEM63B, QPRT, MIS18BP1, RNF10, CALR, NUP93, MARS1, MAD2L2, UBXN4, SH3PXD2B, PPP6R3, NUP155, NPM1, REPIN1, ARFGEF1, UBC, F2RL1, N4BP2, EIF4A2, ZMYM2, THOC2, ZNF121, CNOT1, USP9X, DAPK1, DYNC1H1, TOP2B, MYO10, CNTNAP2, SON, FKBP8, TAOK1, XPR1, KDM3B, ATRX, DIAPH1, SMCHD1, KPNB1, NSD3, XPO1, CANX, RABL6, ADGRV1, CPD, QARS1, SRSF10, ERMP1, RALGPS2, TIA1, TMTC3, NOTCH3, GTF3C1, KHDC4, NPEPPS, CAND1, UBE2D3, ATP1B3, NAA50, TGFBR1, CLIC4, MCM5, RPL8, CEP78, THY1, ATL2, TACC3, COL4A1, DLST, RTN3, SPTLC1, HNRNPA1, SNRPD2, SINHCAF, LRP6, MAPRE1, TPM4, NAP1L1, LDHA, UBR5, SCAMP1, EIF1AX, ANKFY1, DKC1, ACVR2B, SEPTIN2, SLC12A7, USP34, REEP5, RPL30, INPPL1, FGFR1, RPL34, TET1, TMEM123, ELAPOR2, SMG5, TUBB2B, FREM2, SND1, TRIM33, PKN1, WDR1, RPL15, MORF4L1, CNOT7, GPI, TPM3, GNPTAB, CCT2, RBMX, HSPD1, SBK1, PTPA, ZNF160, SGPL1, SERP1, ENO1, KDM6A, XPO4, HTT, TBL1XR1, TRIM44, DPYSL3, TLN1, SLC38A2, PTPN11, SSB, DENND4B, ZNF331, SEMA6B, PMEL, RPL4, VEGFA, LRP1, SEPTIN11, PDIA4, SCNN1A, CCNT2, TUBB4B, RAN, GDI2, BPNT2, PTP4A2, PDIA6, MSL1, FLOT2, ADGRL1, TRAF5, GRSF1, OLFM2, ATM, BST2, B3GNT7, NACA, HSP90AA1, RPS15, HCFC1, TXNIP, VARS1, ADH5, SLC39A6, LDB1, FERMT2, ATP2C1, RDX, RHOA, NOTCH2, SOX4, ETF1, PRKDC, MDH2, BUB3, BCL9L, GPBP1, TMEM106B, NAP1L4, SPCS3, KAT7, STK26, KDM2B, CD24, PNPLA6, ARPC2, MAGED2, SF1, ZNF462, NCOA4, TNFRSF10B, STOM, RPL27A, UBA2, H3-3A, PLOD1, WBP11, GPT2, RPL23, CHML, PODXL, DICER1, ITGA6, POLR3G, RRP1B, GCN1, NR2C2, SLC44A1, RSRC2, CNN3, ARCN1, TM9SF2, GRAMD1A, POR, PIK3C2A, AFF1, SHMT2, RAI14, CHSY1, SLC5A6, TSPAN6, CPSF2, CFL1, RPL23A, CDH1, HEPH, CIT, RPL7L1, RANBP1, FBL, MED28, GRN, AASS, LENG8, PRP4K, NPLOC4, NCKAP1, RPL18A, PGK1, SERPINE2, TMEM59, CACHD1, TM9SF3, TARBP1, PTBP1, ANAPC5, SRP14, SALL1, RDH11, ACACA, SERINC3, GTPBP1, H2AZ1, KIAA0319L, GNS, GPR107, AMMECR1, HMGA1, FLT1, ATAD1, RPL22, RBFOX2, JAG1, GLS, CDK1, YIPF6, SRSF6, HERC2, TRAP1, BCR, ZIC5, DZIP3, GABBR1, CRTAP, ICMT, PTMS, ERLIN2, MTF2, FKBP1A, RPL38, TRIM71, CDH3, LUC7L3, SDF4, HECTD4, PGGHG, TTC17, ZNF589, PPP2R1A, SYMPK, SARAF, CD9, GALNT7, FUBP1, PRKX, EIF2AK4, SLC39A10, TRPM7, MIB1, PTPRF, GAPDH, RBM26, PJA2, FDFT1, TMSB4X, TUBA1C, HMGB1, SNRPB, BAZ1B, CARM1, PPIG, SLC7A3, FZD5, MRPS27, SEZ6L2, GART, IARS2, ZNF217, PHB2, ESRP1, PTGES3, EIF4B, C1QBP, RPL31, WEE1, MGAT5, MCFD2, BNIP3, RPL6, NOTCH1, NDUFAF7, OSBPL1A, CAPZA1, P4HA1, OCIAD1, SPTAN1, BIRC6, CSNK2A2, ZNF146, SCARB2, CACNA1H, NSD1, RPS23, MAP1B, PPP4R3A, TOP2A, UBAP2L, IQGAP2, ITGAV, KDM2A, EEF1B2, RNPS1, CKB, LAMP2, TENM3, BPTF, PIM2, EXOC5, DSC2, ACTN1, SLC2A3, STRN4, TPI1, PUM1, NECTIN1, TUBA1B, HNRNPAB, SMARCD1, SUPT5H, SAE1, DMKN, G3BP2, MTCL1, CNIH4, AKT2, COL4A2, RPSA, DESI2, CENPF, CCNI, HIPK1, SPTBN2, HNRNPUL1, SLC7A1, SMC4, EMC10, SCAF4, HNRNPA3, SPAG9, ZNF207, ADAMTS7, CRIPTO, TUT4, ZNF609, RPL24, ILF2, MLEC, RNF145, BRD4, ALMS1, PTPRS, VDAC2, PLS3, ACIN1, HSPA9, DSE, ABCC5, PHIP, ST13, ZGRF1, WAPL, PTPN4, MAGI1, MAPK8IP3, PGRMC2, CEP170, FXR1, YWHAH, CCT8, AFDN, M6PR, NCAPD2, MEGF8, EIF3D, PHC1, TMEM167A, PDIA3, RBPMS2, FN1, NKTR, RBBP7, NUP50, MMP14, TPM1, NOP53, STRBP, SEC31A, LARGE2, SRRT, NAMPT, OAZ2, HK2, CHD6, AXL, CTNND1, PPP2CA, DAG1, SLC75A1, BCLAF1, OBSL1, TRPC4AP, CD2AP, VEZT, WDR43, ERO1A, HNRNPL, IGF2BP1, RABGGTB, TIAL1, CDCA7, COL18A1, STMN1, SLC31A1, XPO6, SLC25A6, EFCAB14, CTTN, ATP13A2, SHC1, SQLE, SEL1L3, ARID1A, UBE2H, METAP2, SALL2, SERINC1, RNF213, MARCHF7, PCNX1, SYNE2, ROBO1, UBR4, YES1, U2AF2, WSB1, TPST2, MYO1E, PCNT, GOT2, SERINC5, SCRN1, CALM3, CCND1, GSPT1, DAZAP1, PTK7, ZRANB2, SKIC3, EIF3H, COL14A1, IGF2R, KIF1A, PDGFA, LAPTM4A, VAT1, SIN3A, ILF3, MAGED1, CMTM6, RPL21, TUBB, NHSL3, PPP1CB, ITGB5, TMX2, NLGN4X, GLDC, EPRS1, MPRIP, PTAR1, COPB1, BCAM, GPM6B, AHNAK, RPL35A, HSD17B12, ZNF251, PAWR, PTPRA, SUGP2, GALNT2, AP1S2, MGAT4B, MED13L, ADGRL2, SCRIB, LGMN, RPL37, NACC1, ELOVL6, YY1, ANTXR1, SLC11A2, NCOR1, EMC1, DDX46, DEGS1, KDELR2, ABCF1, HSD17B4, RBM12, HSPH1, PAM, MICAL1, STAG2, UQCRC2, ATXN2L, MCM3AP, GRB10, HYOU1, ETNK1, MARCKSL1, ARFGEF3, CTSC, ALPL, EPCAM, EIF5A, LRBA, CCT3, ALG13, HNRNPDL, BAZ2A, CLPTM1, LARP7, POU2F1, NUP188, ARGLU1, NDST1, EIF2S3, RPLP1, BRWD1, UBE2G1, ZNF638, NUFIP2, PRKAR1A, RBM39, PGAP6, YWHAG, CIRBP, PROM1, RPS20, LAPTM4B, ANP32E, DHX9, HAUS6, CPSF6, FSCN1, UNC5B, PFAS, NAA15, RSL1D1, GARS1, AUTS2, NUCKS1, AHCY, TUFM, COX7C, MYH10, CUL4A, CLINT1, PURB, EIF4G3, ANKIB1, SV2A, DBN1, RPL37A, TRIM28, NES, GJC1, PCNA, HDAC2, SEMA4D, ATP2B1, FLNB, MED14, TARS1, IPO7, PGD, EP300, DPPA4, JPT2, METTL9, HNRNPA2B1, SELENOF, ESYT2, SOX2, COXFA4, SRSF4, ATP1A1, GIGYF1, UBE2G2, RB1CC1, MDH1, PCM1, QSOX2, NDUFS5, ENO2, DOT1L, STX16, PRMT1, RNF130, PRR14L, MLLT10, TCF7L1, SLC6A6, ITM2C, RHOQ, RFWD3, CDC37, EIF4EBP2, CAPRIN1, TRIM24, GFPT1, PRKCI, TPR, MAP4, RPS27A, MBOAT7, TRIO, SEPTIN9, ZC3H7B, LTAP1, DCAF7, ASPH, NME4, B2M, ITM2B, RPL18, NOLC1, VPS13A, FBN2, ATP13A3, PLXNB1, ATF4, MEGF10, ANO6, SDC4, OSTC, UQCRC1, MSH2, HELLS, BSG, NIPSNAP1, HIP1, EIF3L, NUCB1, SNX5, NEDD4L, MAP3K7, SLC7A8, RAD23B, SLC25A39, BTF3, MID1IP1, YWHAQ, PEBP1, FGFR2, ACTB, NRP2, NUCLEOLIN, TCERG1, SLC44A2, HNRNPR, HMGA2, AZIN1, PEAK1, SIGMAR1, TCF12, SACS, PAICS, TUG1, BFAR, FKBP4, CDYL, TMX1, HSP90AB1, CBX5, CBX2, DST, SSR2, ICE2, UBA52, SCAP, MYBL2, FSTL1, SC5D, PPP1R15B, TBCD, CACNA2D2, CCT4, LAMA1, PTMA, TJP1, SMS, CAPZB, KIDINS220, KDM1A, KNTC1, ELOVL5, PLCXD1, SAFB, EZR, ATP5F1A, FKBP10, RPL36, MTHFD1, MCM7, SFPQ, COPA, BRD2, XRN2, MMP15, KIF5C, TAF1D, ITSN1, RPS28, LIN28B, CGN, LRRC8D, LPCAT1, SMO, LTA4H, UBE2S, PERP, WASF2, ENAH, TPP2, TM9SF4, KIF1B, TFRC, SF3B3, EHMT1, MRS2, ANOS1, COX4I1, SRSF2, LRRC8A, MTDH, GULP1, TRAM1, SLFN13, TSPAN3, PPP1R12A, LSM4, USP32, TTYH3, CBL, VDAC1, KDR, SELENON, CALM2, PRPF8, SAP18, PSAP, NPC2, TRA2B, DIPK2A, RIF1, ZMIZ1, SSBP3, PUM2, CTDSP2, SLC2A1, SEC61A1, GNAS, RPL9, CXADR, EIF3B, ADD2, P3H2, SLC20A1, DR1, SLC7A2, EMB, HMGCR, RANGAP1, LARS1, TNPO3, POLR2A, YEATS2, MKI67, TMPO, SREBF2, ADD1, PDZD4, GPATCH8, LASP1, TTC3, LRPPRC, PGRMC1, FBLN1, UBP1, GPBP1L1, MAN2A1, RPL39, HNRNPU, MINDY2, CBX3, CDV3, RPLP0, SP3, RPL10A, HYCC1, RNF167, BCAP31, DIDO1, PFN1, OGA, GTF2I, SRP9, MYEF2, ZNF518A, NUS1, CAPN1, TP53BP1, MOB1A, SMIM10L2A, FANCI, IGFBP4, LARS2, RPL32, GALNT17, RABGAP1L, CERS4, SPTBN1, EIF3I, GDI1, IQGAP1, FANCD2, UBFD1, PCNP, RTN4, RPS24, LIN28A, NSUN2, CBS, ROCK1, TTC19, PTPRG, CDK16, PNISR, RAP1GAP2, POLR1D, HNRNPF, SESN3, TNPO1, ACTR3, RESF1, CELF1, LMTK2, EIF5B, SLC25A3, SORL1, DNM1, B4GALT5, RERE, RPL7, RAB3B, ALDH18A1, MFHAS1, HNRNPA0, HSPG2, VCP, SERPINB9, CNOT12, OGT, SF3B1, CCT7, JARID2, MMP16, QSER1, NUP98, HMGN1, RAB3GAP2, ACTN4, YME1L1, IVNS1ABP, LARP4B, AARS1, CLDN12, TCP1, USP24, GATAD2A, FLVCR1, SLC7A5, SERBP1, RPS5, ENTPD4, FNBP1L, ECT2, CSNK1D, PKP4, HSPA5, MEX3A, NISCH, HLA-B, SMG7, DCAF8, TCOF1, LGALS3BP, EIF4G2, SMG1, GCNT2, DHTKD1, BAG6, METAP1, RPN2, PPIA, SEPTIN7, SPINT1, ARL5B, YAP1, ABL1, MGST1, SPTLC2, RPS13, NRDC, SUB1, PRSS8, SRRM1, STARD7, FLII, R3HDM4, TMX3, PRDX3, PTPN14, NCSTN, RBBP6, PLEKHA1, PRR11, PRRC2A, SNRNP200, MFAP2, LBR, MSH6, TPT1, KHSRP, CD81, ZMYND8, PLXNB2, MAL2, ZNF281, FGD6, EIF3A, ZFP36L1, CNN2, OAZ1, DMTF1, LARP1, SUMO2, SSRP1, SARS1, HDGF, ADAM10, LMAN2, HDAC1, DDX21, PAPOLA, APOE, DDR1, PHF6, ERP29, UBE3A, MTX3, KIF5B, PLK1, RPS19, DPY19L3, SURF4, WASHC4, AIF1L, PTCD3, UTRN, DUSP16, PCBP1, WDHD1, ATP13A1, ITGB1, DGCR2, NUP160, WDR27, CCDC88A, ELAVL1, H3-3B, NCAPG2, CHD9, TGOLN2, PABPC1, NREP, ZFAND5, ZNF106, MFGE8, SUCO, MSN, MCM6, MAPK1, CTBP2, RPS29, LMNB1, KRAS, CELSR1, STK25, DNAJB6, APEX1, VMP1, PAFAH1B2, RPS12, GNL3, NOMO1, CCDC47, ICE1, KHDRBS1, KARS1, COL1A2, WAC, SF3B2, ZMYM4, ESYT1, NCLN, DLGAP5, UPF3A, DDX24, MDK, LUC7L, GJA1, UBQLN1, RPS3A, WDR6, SORT1, SLC25A5, EFTUD2, CTNNA1, CCNL2, ARFGAP1, CAPRIN2, VCL, NINL, MYH9, ADGRA3, ZNF397, RHOT2, TPP1, FLNA, NOP56, DDX39B, PLXDC2, TSC22D1, WDR26, CD276, TIMELESS, PTPRZ1, JMJD1C, RPS3, PAXBP1, HNRNPD, KMT2D, WDR11, EPHA1, POU5F1, ANKRD17, IDO1, RCN2, SOX13, ECE1, USP44, XRCC5, MAP4K4, MCCC2, LTBP4, CCT5, NAV2, TCEA1, LEMD2, EIF3F, G6PC3, LAMC1, CELSR2, ATF7IP, SMAD5, ANLN, TALDO1, SEMA4B, CHD7, APLP2, PDLIM1, FTL, RPS18, RPS14, CDC16, L1TD1, UBA1, PLXNA1, MYADM, RBMS1, CCNB1IP1, ERGIC3, RPL29, HMMR, SPARC, PRPF40A, SMARCA4, PRRC2C, RPL28, MMS19, LZTS2, STT3A, YBX1, EIF4H, IGSF8, RBBP4, TPX2, DNMT1, TMEM181, CSNK1A1, KRT8, SRSF7, SIN3B, GABRB3, SFRP1, PCYOX1, STAT3, ARF3, SMC3, TMEM33, EPHB4, ERBB3, BZW1, MTHFD2, NASP, RBM33, TMEM165, MBTD1, HNRNPH3, CSNK2A1, PIGT, SLC25A29, CELSR3, SNRNP70, EEF2, AKR1A1, SLC25A36, XPOT, CEMIP2, HDGFL3, CALM1, RPA1, NIPBL, LRRN1, CLASP1, GOLGB1, PCK2, KDM5B, TMEM94, LONP1, ATP6AP2, TPD52L2, SMAD2, DHX36, ATP11A, BCAT1, PKD1, ZNF770, PBX1, USP14, PCDH18, PCDH1, CUL4B, PDPN, ZNF496, CEP350, SYPL1, FZD3, PANK3, CNMD, SMARCAD1, MBTPS1, LARGE1, PTPRD, C6orf62, TYRO3, POLR2B, SRSF5, ARID3B, PKM, RANBP2, DDX3X, KDELR1, MIA3, NSD2, SPEN, YLPM1, AKAP12, METTL3, PCBP2, MTCH1, PFN2, KDM5C, TMEM132B, ZFP42, SIRT1, SART3, CERS2, XRCC6, KIT, TRIB2, SRPK1, RPS8, SLC1A5, SETD5, TRIP12, PMAIP1, KDM4B, HDLBP, APP, ANKLE2, RNF44, CTPS2, ANP32A, PLCG1, DDB1, POM121C, DNMT3A, DNM1L, COPB2, SP1, SMAD4, ALDH7A1, YTHDF2, NMT1, PLTP, NEMP1, STC2, CDC42BPB, TAF15, NUP205, UPF1, CSE1L, GANAB, SYNGAP1, RPN1, CCAR1, SYT6, TBC1D1, AP2A1, AKIRIN1, LUZP1, LSM14A, GOLM1, KMT2A, CYP2S1, PSME3, CLSTN1, PSME4, LOXL2, PABIR2, DDX18, AP2B1, DHCR24, UBXN7, CD164, TAF7, TMEM50A, SMARCA5, UCHL1, RPL35, SLC39A7, FAF2, VLDLR, SDC2, SYT1, CPSF1, ACLY, NUP107, KIF1C, SOCS4, SUPT6H, CCDC14, NPTN, ATP6V0A1, RAB7A, CREBBP, TMBIM6, MRPL42, FBN3, COLGALT1, TOMM20, ACTG1, SEMA4C, DDX17, EIF4G1, EML4, HMGB3, HADHA, TMEM259, TOP1, ARHGEF7, PAK1, DARS1, HNRNPK, RPL14, HEATR1, TRRAP, CTSB, BEX3, GRID2, NFE2L1, RPL11, HSPA4, FGFR4, DEK, ENPP1, CDC50A, RBPJ, RPRD1A, ZKSCAN1, TMEM64, SEC62, PDXDC1, ATP1A2, YWHAZ, EIF2AK1, BUB1, USP7, HUWE1, LRP8, PSIP1, TMEM132A, TFE3, SAMD4B, HACD2, NECTIN2, CMTM4, MYSM1, SRSF3, LARP4, ATRN, CAD, NFE2L3, XBP1, ATIC, PABPC4, ABI2, LGR4, TMEM184B, TNRC6A, GNA13, HK1, SRP72, CGNL1, RBM5, ATP5MC2, API5, AHCYL1, ACP1, OPA1, EP400, KIAA1143, VPS13C, HECTD1, SLC30A9, CHD8, IGF1R, SALL3, PLD3, UBE2K, ALCAM, LRIG1, CCNB1, DNM2, PROSER1, TMED10, MAPK6, PLEC, NR6A1, PGAP1, MSI2, HP1BP3, ARL6IP1, EIF1, PPT1, BTAF1, NLN, XPO7, PDCD6IP, TTF2, PTPRK, ITPR3, GSTP1, SAMHD1, DCBLD2, CHD1, TSC1, PDPR, MPZL1, SLC35E2B, FZD7, PFKP, COL4A5, WWC2, UACA, DSP, KTN1, RPS6, RPL41, CLTC, JADE1, RPS15A, WDR45B, ARHGAP35, CEBPZ, VCAN, PDS5A, NUDT21, SKIL, SEC14L1, CECR2, CCDC6, IP6K2, EEF1A1, CKAP4, ATP2B4, PLP1, TCF4, MTREX, PSMB4, ARPP19, KPNA6, ANO10, SLC37A3, RNMT, CD46, MYO19, FEM1B, RAB11A, SEC63, USP10, CHD2, RPS7, ZIC2, DNAJC10, CALU, RCN1, ACO1, SUN1, FTH1, GPC3, SUPT16H, MRFAP1, STAU1, PPM1G, CBX1, GPR176, GOLGA4, TNPO2, RBPMS, USP11, ABCE1, ZNF24, CNBP, PELP1, IGF2BP3, NLGN2, NID1, MYBBP1A, SCN8A, C13orf42, LAMB1, IGF2BP2, RPS9, ME2, PIAS2, PXDN, MYO6, HS6ST1, ATP2A2, MAP7, ERBB2, POLE, TMED7, RCC2, NELL2, REST, HMGN2, PIKFYVE, ACSL3, PHF3, UNC5D, COL6A2, SECISBP2, QKI, BCL9, MDN1, YTHDC1, FADS2, PTTG1IP, FMNL2, OLFML3, HIF1A, HSPA13, ATP11C, SLTM, AKAP9, RPL7A, SLC35B4, SRSF11, SPIN1, MMGT1, SLC16A1, MCM3, NEO1, NCOR2, PGAM1, PLPPR3, DCP2, MARCHF6, PLOD2, KMT2C, RPS2, TMED9, PSMD1, CLCN3, SENP2, PPP1CC, MAGT1, LITAF, GSE1, ECPAS, PABPC1L, IPO5, POLRMT, TXLNG, ZIC3, FADS1, SLC38A1, MYO5A, EIF3E, C1GALT1, EXTL2, TARDBP, SLC39A14, AKAP1, USP48, MKRN1, RPL19, STIP1, ARF1, ATN1, APMAP, CDS2, RPL3, GALNT1, PARP1, GNA12, XPO5, BRD7, INTS1, RPS25, ELP2, SSR3, CREBZF, ERLIN1, APEH, ANAPC1, RIMKLB, NT5DC2, LRIG2, VASH2, TNKS, NUMA1, CASC3, AFF4, UBE4B, EIF2S2, EPB41L2, INSR, ROR1, ZMYM3, PRKCSH, RSF1, FNBP4, IMPDH2, SLC6A8, WNK1, COL9A3, MTA3, RAB10, PCGF3, G3BP1, TMEM248, TUBA1A, HSPA8, OXA1L, PAFAH1B1, GNB1, CSNK1E, RPL13, HELZ, GPATCH2L, DHX15, ZFR, TNKS2, ADAR, IFITM3, PIEZO1, AP3D1, ADD3, BOD1L1, NUP153, PHF12, SRPRA, SETD2, CD63, COL1A1, DDX6, POGZ, GFPT2, PSAT1, MACF1, LYPLA1, AQR, CCNG1, GGA2, GNAI2, FAU, CORO1C, DDX42, HLTF, CRKL, CYCS, MTA1, NUP210, EI24, TAB2, FAM3C, TASOR2, CEP57, POLI, SBF1, USO1, BLTP1, RPL10, GLUL, PTPN12, ACSL4, SET, PPAT, CPSF7, STT3B, AGO2, SHISA5, TRAF4, ELMOD2, TBC1D9B, PDZD8, ANK3, HNRNPH1, PAK2, PFKL, FAR1, NRAS, PEG10, ASPM, ZC3H13, RFC1, ANKRD10, ADCY1, SACM1L, MAT2A, EXTL3, PDE7A, PTK2, DMXL1, CABIN1, DNMT3B, GPX4, ATP6AP1, SLC4A7, USP28, SPG7, LLGL1, SERPINH1, CTSV, PRPS1, IREB2, DYNC1LI2, RPL5, FOXN3, SENP6, ZDHHC5, JUP, KPNA2, DSG2, GNAQ, SPINT2, U2SURP, PSMD3, ARID1B, EDIL3, SMPD4, B3GNT2, DGKZ, HNRNPM, UGP2, COL6A1, P4HB, CGGBP1, BUB1B, RBM25, FUS, PHGDH, CSDE1, SMC6, YBX3, PRDX6
